Source: Rummagene, which extracts columns of genes from supplementary tables. Genes are given as human symbols even where the study used another organism, and not in the table's order.

Genes (85): PLK1, POLE2, FOXM1, FBXW8, KIF22, ZWILCH, CDK2, ARHGAP28, MKI67, BEND4, MMS22L, TOP2A, DLGAP5, TET1, CCNB2, CDC20, RFC5, CHEK1, BUB1B, RTKN2, KIF23, RACGAP1, FBXO5, PRR11, KIF11, DYNC2I2, SOX1, B3GNT5, WDR76, SMC4, KNTC1, LBR, DDX52, KIF15, EZH2, IQGAP2, TTK, ARL6IP6, LOX, MCM4, STIL, CENPO, NUSAP1, POLA1, HES6, NEIL3, SPSB4, MSI1, SKA3, DLX2, KNL1, TRIP13, RRM1, GINS2, KIF20A, MYBL2, FANCG, POLD1, PLK4, GINS1, EPHA3, E2F5, LRP5, CENPF, KIF4A, ZNF43, TSPAN6, CENPV, GAS2L3, TP53, CDCA7, CXCR4, TPX2, NXN, PBK, TEAD2, CDK4, MCM7, RCBTB2, DTL, EFNB1, ASPM, BUB1, WEE1, CENPU
Column: Table_5.XLSX-cell-type-specific_Kang-Unnamed_5
Caption: al., 2011; Werling et al., 2016 (details on these gene sets are summarized in **Supplementary Table 5**)  Gene sets used in the GSEA analysis  Click here for additional data file

Genes (95): PLSCR1, C1R, PTPN6, C1S, VAMP8, OSMR, CEBPD, COPZ2, MPZL2, PTGDS, LAMA2, CYBRD1, KIAA0040, C3AR1, ABCA9, ANXA4, TAGLN, LYVE1, SRPX2, GJB6, TLR4, TGFBR3, PMP22, TMEM176B, C1QC, PRRX1, C7, MYOF, RNF144B, SLC7A2, IL13RA1, MYL9, PTPRC, ACTA2, IL1R1, CEMIP, RANBP3L, CYP1B1, KANK2, TGM2, ALOX5AP, EHD2, F13A1, CTSK, GJA1, ITGA8, CSF1, TM4SF1, FXYD5, LGALS1, TGFBR2, PAPSS2, EMCN, OGN, ISLR, NPC2, C1QB, TYROBP, SELENOP, C4B, PLSCR4, VAMP5, ARPC1B, SLC7A11, CPQ, WIPF1, LTBR, HLA-E, C16orf89, ITGB2, FMOD, CALCRL, TNFRSF1B, CLDN11, TNFRSF1A, TMBIM1, CYBB, COLEC12, ASPN, SP100, ITIH5, GIMAP4, P2RY14, OMD, PRELP, A2M, DCN, LY96, APOD, CD14, SERPINB1, CD74, IFITM1, SLC6A13, CD4
Column: Table_5.XLSX-cell-type-specific_Kang-Unnamed_6
Caption: al., 2011; Werling et al., 2016 (details on these gene sets are summarized in **Supplementary Table 5**)  Gene sets used in the GSEA analysis  Click here for additional data file

Genes (94): NEFH, DBNDD2, GPR158, SLC12A5, ARHGAP9, SYT12, HAPLN4, HAGH, CPLX1, NRIP2, GOT1, NIPAL3, RHBDL1, ARHGAP26, MRAP2, SLC7A8, OXR1, CPNE9, CBX7, CTSD, EHD3, LPCAT4, COPS7A, NRG4, RELL2, SCN1A, RNLS, TOM1, RAB37, ABTB1, KCNC1, SCN1B, KCNA2, GLS2, CADPS2, SIAE, VAMP1, GNG13, BDH1, MAP6D1, USP45, PRUNE2, CNDP1, CA7, APLP2, KCNA1, NT5C1A, SYT2, INPP5J, TUBA4A, KBTBD3, EML2, KRT222, AVPI1, AARS1, TTC39B, YPEL4, LGI3, STEAP2, CNTNAP1, PELI3, KLF9, GABRD, TUBA8, EPDR1, SCN2B, LPCAT1, KLK6, FSTL4, ALKBH6, SIDT1, SLC46A3, SPTSSB, NIPAL2, ZNF483, ANKRD29, JADE2, CCNDBP1, OGDHL, DHRS11, ATP1A1, FNDC5, RET, ENPP5, GALNT9, NAPA, PPIP5K1, B4GALT6, KCNK1, SLC33A2, ZBTB7A, CPEB1, CEND1, KNDC1
Column: Table_5.XLSX-cell-type-specific_Kang-Unnamed_7
Caption: al., 2011; Werling et al., 2016 (details on these gene sets are summarized in **Supplementary Table 5**)  Gene sets used in the GSEA analysis  Click here for additional data file

Genes (97): RORA, PLEC, KCNIP4, TRAF5, PPP2R2C, CDK5R2, RCAN2, ZNF385B, DTNA, DMD, SRXN1, B2M, RASGRF2, RAPGEFL1, ABCA5, CACNA1G, NR3C1, PLEKHA6, GRIN2A, CRTAC1, SPOCK2, AK5, OSBPL1A, SORCS2, GRIA4, PAQR8, EDIL3, ITPR2, ACSL6, RUBCNL, GABRB2, PIK3R1, CST3, PSMG1, SV2B, SSTR1, GRIK4, TRHDE, ATP1B1, PERP, COLGALT2, SIAE, ZNF488, GRIK1, SASH1, RAB27B, CD55, CHD5, NDRG4, NEBL, PITPNM3, HLF, BMAL1, CNTNAP1, SCG2, TMEFF2, CEP170B, LGI1, LGR4, GABRG1, SERPINE2, PRKCB, NME5, RASSF4, EDNRB, GABRB1, CALB1, FBXO27, RPH3A, CD9, ALCAM, MFAP3L, SUOX, AGT, SYNE1, DGKA, NALCN, RBMS3, CYP46A1, SGPP2, PARM1, P4HA2, RIN2, ARAP2, TPPP3, CHRM3, LRRC4C, SGCD, GABRA1, SPARCL1, PTPRE, ADAM22, GPRC5B, SHISA4, HNMT, NEFL, BIN1
Column: Table_5.XLSX-cell-type-specific_Kang-Unnamed_8
Caption: al., 2011; Werling et al., 2016 (details on these gene sets are summarized in **Supplementary Table 5**)  Gene sets used in the GSEA analysis  Click here for additional data file

Genes (97): CDK5R1, HECTD3, SETBP1, TLE3, HYCC1, VAV2, NELL2, TP53I11, CHD3, EIF4EBP1, POLR3A, TMEM74, KHDRBS3, DPP4, TTC28, ADRA2A, ST6GAL1, DACT1, EFNB2, FOXG1, SHISA2, RAP2A, PTPRU, NFIB, SSBP2, UNC5D, NR4A2, QTMAN, LZTS1, DOK5, GRM2, BCL9, FAM117B, GAREM1, SEMA3A, SLC44A5, RPRM, PDGFC, TCF4, SPIRE1, EML1, SNX7, ZBTB18, TTLL12, NEUROD6, FEZF2, AFF3, PBX1, PTPRO, ISLR2, BACH2, MMP16, NEUROD2, NOL4, TRIM36, NLGN1, NPR3, CTTNBP2, ABRACL, CCDC71L, GPD1L, GPR22, TSHZ3, TMEM108, MYCN, ZEB2, SLC35F2, ARL4D, SEMA3C, AFDN, LRP12, MYO5B, SATB2, MARK1, ANKRD44, CHST10, PRDM8, CDC42EP3, NBEA, YEATS2, KDM2B, SLA, ZNF277, PAPPA2, FRMD3, TIAM2, FAT4, ST3GAL1, EMX1, BCL11A, SHB, GRIK3, MED13L, SCUBE1, DPF1, LRRC27, EPHA5
Column: Table_5.XLSX-cell-type-specific_Kang-Unnamed_9
Caption: al., 2011; Werling et al., 2016 (details on these gene sets are summarized in **Supplementary Table 5**)  Gene sets used in the GSEA analysis  Click here for additional data file

Genes (97): ST3GAL1, SLA, LHX6, CDK5R1, ADRA2A, ARHGAP20, NBEA, LMO4, NOL4, CNIH3, GRIA3, CAPN5, GDAP1L1, GABRB3, PARP6, ATCAY, CSRNP3, DCLK1, SLITRK1, TBR1, RASL11B, PAK5, ADD2, FLRT2, RAP2A, MYT1L, SEMA3C, PRKAR2B, B3GALT2, KHDRBS3, GPRIN1, WDR47, SCUBE1, DPF1, LRRTM2, B3GALT1, SLC35F2, NTSR1, SCN3A, GPR21, ARL4D, KIF3C, SEMA3A, CHL1, HS3ST4, GPR22, NEUROD6, NEDD4L, GRIK3, CELF2, ENC1, GRM2, NKAIN2, SLC44A5, BCL11A, LRRTM4, CYRIA, EPHA5, COA7, TMEM108, PIK3R2, TMEM74, FAM81A, KCNH7, PDE4D, NEUROD2, CACNB3, MARK1, RPRM, LMO3, TIAM2, RAPH1, DOK5, POLR3A, KCNA6, PLK2, MMP16, FOXG1, CACNA1E, TRIO, TSHZ3, MEF2C, CDC42EP3, OSBPL10, GRIN2B, ISLR2, ARL10, ENOX1, NAV3, SATB2, GNB4, GNPTAB, PTPRO, PBX1, NELL2, GPD1L, SLIT1
Column: Table_5.XLSX-cell-type-specific_Kang-Unnamed_10
Caption: al., 2011; Werling et al., 2016 (details on these gene sets are summarized in **Supplementary Table 5**)  Gene sets used in the GSEA analysis  Click here for additional data file

Genes (97): NGFR, L1CAM, EPHB1, DACT1, ABLIM3, ZBTB18, LGALSL, KCNK9, MMAA, CBLN1, BRD1, FSTL5, CCNG2, CUL7, CBLB, ERC1, LRCH1, PRDM10, POLB, TLE2, NREP, TRIM67, GFOD2, DNAJB5, SIAH3, MAML3, BRWD3, NDNF, ZFPM2, LATS1, FZD7, PCDHGC5, SEZ6, CNR1, PCDHB15, PYGO1, KIT, RPS6KA6, UBASH3B, SFMBT1, GPAT4, FAM110B, MTSS1, NFIB, GPRIN3, MPP3, LDAF1, LRRC3B, ALS2, RRAGD, DGKD, FBXO25, RNF122, NXPH4, MTCL2, DPF3, SHF, MCU, POLR1D, AFAP1, CELF1, NKAIN1, CAMK4, GLCE, RCAN3, TP73, UBTD2, NALF2, LIN7C, MED13L, FAT2, ADAMTS5, FOXN3, MAB21L1, GRID2, SH3BP5, MMP24, CRY1, DISP2, NSD1, AFF4, LNX2, GRIK2, PAXIP1, EPHA7, SLC1A6, NEUROD1, GRK5, GNG4, LAMC2, FOXJ2, ARG2, USP3, STK10, SEL1L3, ING2, DUSP4
Column: Table_5.XLSX-cell-type-specific_Kang-Unnamed_11
Caption: al., 2011; Werling et al., 2016 (details on these gene sets are summarized in **Supplementary Table 5**)  Gene sets used in the GSEA analysis  Click here for additional data file

Genes (80): SOX1, FZD5, WDR62, LHX8, TROAP, SDR42E1, TRERF1, WWTR1, VAX1, CCDC107, SLC5A7, PLEKHA7, FHOD1, ISL1, MUC1, CRABP1, NTRK1, ZFHX3, ONECUT2, IKZF1, RAB42, SCN5A, CASZ1, TSPAN9, RXRG, CMKLR2, EBF1, GPR6, DLX2, TACR1, ZNF503, SYT10, CENPM, POU3F4, SERTAD4, E2F2, CCDC8, COL9A1, MME, GLP1R, TLE6, DLX6, DLX1, MAGEL2, SMOC2, DRD1, KCNA5, SIX3, ELF4, ARHGAP36, REM2, CCDC88C, PDYN, TMEM255A, FAM222A, PBX3, NTN1, LAMC2, SOX8, POC1A, CUBN, KIF24, RARB, TMEM45A, SHH, KRTCAP3, CHRM4, PMFBP1, SCTR, DRD2, CAPN6, SOX6, TH, RAD54L, ECEL1, DLX5, AKNA, COL22A1, P2RY1, STRIP2
Column: Table_5.XLSX-cell-type-specific_Kang-Unnamed_12
Caption: al., 2011; Werling et al., 2016 (details on these gene sets are summarized in **Supplementary Table 5**)  Gene sets used in the GSEA analysis  Click here for additional data file

Genes (97): TUBA8, REPS2, NIPAL2, GABRA1, CLSTN3, PPP2R2C, TSPAN7, PCP4, GRIK1, MAPK4, TPRG1L, GPR155, FGF14, RIT2, NRXN3, DTNA, GABRB2, RCAN2, GRIK4, KCNIP4, CYGB, SCG2, SV2B, ME1, GOT1, NME5, SLC32A1, S100B, ITPR1, LGR4, CYP46A1, ATP5MG, GPR158, PLD5, GPR83, KCNAB1, EPDR1, NAPB, SIRPA, NR3C1, TUBA4A, PLP1, ACSL6, APLP2, HTR5A, SLC4A4, NOS1, SLC7A14, GRIA4, GLT1D1, ADAM22, ENPP5, TMEM130, PITPNM3, KCTD8, SLC22A17, TPPP3, SYNPR, SIAE, NDRG4, STPG1, ENTPD3, ABCA5, TAPBP, RPH3A, ST8SIA3, SLC6A1, DGKA, DNAJC12, GAD1, PDE1B, PNPO, PLXDC1, SPRYD3, MRAP2, SPOCK3, FSTL4, SGPP2, EPB41L4B, PRUNE2, GNG3, NALCN, KCNA1, HOOK1, RASGEF1A, SPOCK2, MAP3K5, AK5, RIMS1, PTPRR, NEBL, NPTN, GAD2, NRIP3, MGAT4A, DYNLT3, SLC12A5
Column: Table_5.XLSX-cell-type-specific_Kang-Unnamed_13
Caption: al., 2011; Werling et al., 2016 (details on these gene sets are summarized in **Supplementary Table 5**)  Gene sets used in the GSEA analysis  Click here for additional data file

Genes (90): TSKU, DLX5, F2R, TET2, DAAM1, MEX3B, EPHA3, ACVR2A, ASXL1, FOXG1, ARX, PDZRN3, KLHL35, PARP16, ZNF711, LRCH2, RND3, KIF21B, ENOX1, ARHGAP33, CCDC14, FARP1, YPEL1, SLCO5A1, DPYSL3, CD24, MEIS2, ISLR2, CRMP1, DCHS1, FAM110A, NEDD4L, IQGAP2, CXXC4, ST8SIA2, LHX6, SLC44A5, RFX3, SP8, DLX6, ST8SIA4, L3MBTL3, AFAP1, PROM1, IL17RD, CDCA7, SOX4, DBN1, USP49, CEP135, FGD3, MYCN, CCDC88A, EPHB2, N4BP2, DCX, SOX12, LRGUK, NNAT, POU3F4, FGD1, AIM2, HMGB3, PLEKHG2, BEND4, POU3F2, PJA1, SOX6, SETBP1, MMP16, DRAXIN, KIRREL1, SOX11, ARL10, MN1, GAS2L3, ATAT1, ZBTB8A, SNAI2, PTGIS, TTC28, ANKRD50, ZWILCH, VAV2, CDC42EP3, GPR161, ZCCHC14, WNT7A, ASCL1, SOX1
Column: Table_5.XLSX-cell-type-specific_Kang-Unnamed_14
Caption: al., 2011; Werling et al., 2016 (details on these gene sets are summarized in **Supplementary Table 5**)  Gene sets used in the GSEA analysis  Click here for additional data file

Genes (99): AQP4, SLC4A4, MAOB, HTR4, TESC, RASGEF1A, PTPRE, CYGB, KCNAB1, PCP4, RIN1, ST8SIA3, PRKCG, SYTL5, STRIP2, GABRA1, ALDH5A1, ZBTB4, REPS2, GPR155, NPTN, AGT, CA11, BHLHE41, SPOCK3, SLC6A1, ENTPD3, RAP1GAP, STEAP2, KCNIP4, SYNPR, SLC35F3, WSCD2, GAD2, RNF128, TSPAN7, SLC7A14, SLC22A17, SPRYD3, NRXN3, FBXL16, TPD52L1, MT3, ITPR1, ZDHHC23, SLC32A1, SIRPA, LAMP5, DGKB, GNG7, PDE1B, GABRB2, CALB1, PRKCD, MAP3K5, RYR2, SPTB, HEPACAM, SCN4B, MAPK4, GPR83, SOWAHA, DNAJC12, CHRM4, MGAT4A, TIAM1, RASD2, GPR158, MBNL2, DTNA, MAP7, SGPP2, KCNA1, HTR6, LPIN1, RAB40B, MINK1, GRIK4, TAPBP, PHYHIP, SPARCL1, NALCN, SLC12A5, KCNIP2, KLHL3, PPP2R2C, PRKCB, SPOCK2, NEBL, RERG, CYP46A1, PLP1, FDXACB1, TSPYL2, ALDOC, SIK3, KSR2, ANO3, FGF1
Column: Table_5.XLSX-cell-type-specific_Kang-Unnamed_15
Caption: al., 2011; Werling et al., 2016 (details on these gene sets are summarized in **Supplementary Table 5**)  Gene sets used in the GSEA analysis  Click here for additional data file

Genes (95): FRMD3, BCL11A, BACH2, RAI14, KAT6B, BCL9, ARL4D, ALPK1, SLA, EMX1, SHISA2, LBH, BMP3, NPR3, NOP2, SEMA3A, EIF4EBP1, ANKRD45, IL17RD, CCND2, PPP2R3A, DCC, NEUROD2, LCORL, ZEB2, INTS7, RRP1B, PDGFC, TSTD2, TCF4, IGSF9, LRRC27, LDB1, ST3GAL1, ZBTB2, SOX4, ANTXR2, BZW2, FAM117B, FBLN1, MEIS2, EML1, LRP12, NR4A3, LRRC42, FOXG1, NFIB, CHST10, PBX1, STT3B, SHB, RPAIN, XPR1, NEUROG2, ZNF277, TBR1, DDX21, NFYA, NCKAP5, DACT1, TIAM2, TSKU, PAPPA2, PELI1, TP53I11, CARHSP1, TTC28, MYO5B, LRP5, PLPP5, AFDN, FAT4, CHD3, ABRACL, EIF3D, ISLR2, USP6NL, DBN1, SRC, MYCN, TAX1BP3, KIF26A, TAF5, HCRTR2, NEUROD6, EFNB2, LZTS1, SCUBE1, SOX5, SEMA3C, CTTNBP2, HYCC1, TSHZ3, EPHA5, NEDD9
Column: Table_5.XLSX-cell-type-specific_Kang-Unnamed_16
Caption: al., 2011; Werling et al., 2016 (details on these gene sets are summarized in **Supplementary Table 5**)  Gene sets used in the GSEA analysis  Click here for additional data file

Genes (99): MAPK10, NSRP1, TSPAN7, NDRG4, NIPAL3, PPP4R4, ARAP2, FBXO2, ZNF483, SLC12A5, SPOCK2, NPTN, GOT1, ARHGAP26, GABRA1, NIPAL2, REPS2, ACSL6, NAPB, ZMAT3, FAIM2, RAPGEF4, CHN1, NRIP3, PLP1, SGPP2, PDE1B, HEPACAM, PPP2R2C, CAMK2A, KCNIP4, KCNA1, CYP46A1, SIAE, SPARCL1, ENPP5, GPR155, SCN2B, TUBA8, PPARGC1A, SCG2, TOM1L2, CNNM1, ABLIM2, SLC35F3, EPB41L4B, SPOCK3, RPH3A, TMEM130, MAP1A, KCNAB2, GLS2, ME1, PCP4, SIRPA, NALCN, GABRB2, NRXN3, CA11, LGI3, SLC7A14, CX3CL1, AK5, MAOB, KSR2, SLC6A1, GPRASP1, CACNB4, CALB1, SLC32A1, MT3, GPR158, RIMS2, SCN8A, ENTPD3, TUBA4A, CNTNAP1, SYNJ1, OGDHL, LAMP5, RCAN2, SKAP2, HLF, SLC22A17, RGS4, SV2B, STEAP2, UNC80, RASGEF1A, TACC1, ST8SIA3, SYNPR, DGKB, TSPYL2, KCNH1, RASD2, SCN1A, COBL, TMEM38A
Column: Table_5.XLSX-cell-type-specific_Kang-Unnamed_17
Caption: al., 2011; Werling et al., 2016 (details on these gene sets are summarized in **Supplementary Table 5**)  Gene sets used in the GSEA analysis  Click here for additional data file

Genes (95): GLDN, IPO13, PLD1, CSRP1, PLXNB3, SH3TC2, CLMN, CYP27A1, CPM, SEMA4D, MBP, RTKN, ETNPPL, CA2, GCLC, PLLP, NIPAL3, SLC31A2, MYRF, ZCCHC24, ABCA2, FGF1, TF, DOCK10, RGS5, TMEM63A, SORT1, NKX6-2, UGT8, LGI3, MRO, ELOVL1, SEMA3B, ZMAT3, SLC12A2, ERBB3, KLK6, PYGM, AMPD3, SLCO1A2, OPALIN, ENPP2, PSAP, C10orf90, TTYH2, MAG, PLP1, ANKRD40, FDXACB1, GNPTG, FBXO2, LPAR1, DBNDD2, SGK2, PAQR6, ABCA8, HDAC11, CDK18, DAAM2, MAL, NINJ2, BCAS1, EEIG1, GM2A, EVI2A, P2RX7, HSPA2, MITF, CLDN11, CMTM5, ASPA, SLC35D2, MOG, DOCK5, PRR18, PADI2, CARNS1, KIF13B, ADAMTS4, HSPB8, TUBA4A, TACC1, SPX, FA2H, ANXA11, CNDP1, PLEKHB1, LAMP2, HHIP, CYP2J2, SELENOP, GJB1, GSN, TMEM144, MFAP3L
Column: Table_5.XLSX-cell-type-specific_Kang-Unnamed_18
Caption: al., 2011; Werling et al., 2016 (details on these gene sets are summarized in **Supplementary Table 5**)  Gene sets used in the GSEA analysis  Click here for additional data file

Genes (96): IL1RAPL2, CDKL5, KHDRBS2, PPP2R2B, PKNOX2, LRRC8B, RGS6, KCNQ3, SLIT1, LRRTM4, PPFIA2, AACS, LDB2, DPP4, ARHGAP32, LMO7, GPR21, HS3ST2, HIVEP1, GRIA3, GFRA2, LMO3, KCNV1, TOX, GRK3, CSGALNACT1, ATCAY, TSHZ3, PAK3, PCDH7, RAPGEF2, HECW1, UNC5D, B3GALT2, TBR1, PRDM2, SORCS1, MLIP, SLC35D4, GRM2, MDGA2, OSBPL10, SATB2, RND1, ENC1, ATRNL1, KCNA6, PRICKLE2, SYT16, FBXW7, LNX1, PDE4D, CDH6, CYRIA, KCNH7, FAM81A, QTMAN, GPD1L, R3HDM1, RTN4RL1, EFNA5, PLK2, LIMCH1, OSBPL6, R3HDM2, SATB1, NNT, EPHB6, BRINP2, CDH13, MAGI3, LRRC7, WASF1, KALRN, MAP2, DPP10, KCNH5, MYT1L, GRIN2B, CSRNP3, PRDM8, CNIH3, KHDRBS3, FLRT2, ERC2, POU6F2, SLITRK1, RB1CC1, ARHGAP20, MEF2C, RAP2A, NCALD, NHSL3, LINGO2, LINGO1, FAM217B
Column: Table_5.XLSX-cell-type-specific_Kang-Unnamed_19
Caption: al., 2011; Werling et al., 2016 (details on these gene sets are summarized in **Supplementary Table 5**)  Gene sets used in the GSEA analysis  Click here for additional data file

Genes (7): PPP1R26, NLGN3, TENM3, SHISA9, CDC73, YPEL2, CAMSAP1
Column: Table_3.XLSX-HT-Supplementary_Table_3_List_of_upregulated_and_downregulated_DEGs_in_HT_and_HM_mice
Caption: upregulated DEGs out of 27 are shown for Slc6a20a–/– mice to save space (see **Supplementary Table 3**)  DEGs derived from RNA-Seq results  Click here for additional data file

Genes (6): SERHL2, NACAD, COL24A1, SNRNP70, SLC6A20, ALAS2
Column: Table_3.XLSX-HT-Unnamed_13
Caption: upregulated DEGs out of 27 are shown for Slc6a20a–/– mice to save space (see **Supplementary Table 3**)  DEGs derived from RNA-Seq results  Click here for additional data file

Genes (26): TMEM130, DLX1, TENM3, MAP3K1, ABCG1, FRMD7, CDC73, SEZ6, NLGN3, WFS1, SEMA5A, DNER, EOMES, ROBO1, CACNG8, ATP1B2, GAA, CDHR1, MDGA1, CS, MS4A15, PCBP3, GNG4, GTF3C4, PCDHGA4, TSHZ1
Column: Table_3.XLSX-HM-Supplementary_Table_3_List_of_upregulated_and_downregulated_DEGs_in_HT_and_HM_mice
Caption: upregulated DEGs out of 27 are shown for Slc6a20a–/– mice to save space (see **Supplementary Table 3**)  DEGs derived from RNA-Seq results  Click here for additional data file

Genes (6): TUBGCP6, RPL9, SLC6A20, SUB1, COL11A1, RPL13A
Column: Table_3.XLSX-HM-Unnamed_12
Caption: upregulated DEGs out of 27 are shown for Slc6a20a–/– mice to save space (see **Supplementary Table 3**)  DEGs derived from RNA-Seq results  Click here for additional data file

Paper: PMC8936588 (part 3 of 3)
